Paper: PMC10886136
Gene lists read by software from the paper's tables and supplementary files (Rummagene). Names were converted to human gene symbols, whatever the organism studied; row order is not kept.

Column: Table1.XLSX-TableS5-Unnamed_2; Table1.XLSX-TableS8-Unnamed_3
Genes (104): ABL1, AKT1, AKT2, ALK, APC, AR, ARID1A, ATR, ATRX, AXL, BARD1, BCL6, BLM, BMPR1A, BRAF, BRCA1, BRCA2, BTK, CARD11, CCND1, CCND3, CCNE1, CD79B, CDH1, CDK12, CREBBP, CSF1R, CTNNB1, DDR2, DNMT3A, EGFR, EP300, EPCAM, ERBB2, ERBB3, ERCC2, ERCC4, ERCC5, ERG, FANCA, FBXW7, FGF3, FGFR1, FGFR3, FLCN, FLT1, FLT3, GATA2, GATA3, GNA11, GNAS, HNF1A, HRAS, IDH1, JAK1, JAK2, JAK3, KDR, KIT, KRAS, MAP2K1, MAP2K2, MED12, MET, MLH1, MRE11, MSH2, MSH3, MSH6, MTOR, NBN, NF1, NFE2L2, NOTCH1, NOTCH2, NOTCH3, NRAS, NTRK1, NTRK3, PDGFRA, PDGFRB, PIK3CA, PIK3CG, PIK3R1, PMS2, PPARG, PTCH1, PTPN11, RAD54L, RAF1, RB1, RECQL4, RET, ROS1, SF3B1, SLX4, SMO, STK11, TERT, TET2, TP53, TP53BP1, TSC1, TSC2

Column: Table1.XLSX-TableS6-Unnamed_2
Genes (18): ABL1, ALK, BRAF, EGFR, FGFR2, FLT3, GNA11, GNAQ, IDH1, IDH2, JAK2, KIT, KRAS, MET, NOTCH1, NRAS, PDGFRA, PIK3CA

Column: Table1.XLSX-TableS7-Unnamed_2
Genes (9): BRAF, CSF1R, CTNNB1, EGFR, KIT, KRAS, MET, NRAS, PDGFRA

Column: Table1.XLSX-TableS9-Unnamed_1
Genes (7): AKT1, APC, EGFR, FBXW7, KRAS, PIK3CA, TP53

Column: Table1.XLSX-TableS10-Unnamed_2
Genes (6): EGFR, ERBB2, FGFR3, MET, MYC, MYCN

Column: Table1.XLSX-TableS12-Unnamed_2
Genes (5): BARD1, BRCA1, BRCA2, BRIP1, NBN

Column: Table1.XLSX-TableS16-Unnamed_2
Genes (5): BRAF, EGFR, KRAS, NRAS, PIK3CA
